Source: Rummagene, which extracts columns of genes from supplementary tables. Genes are given as human symbols even where the study used another organism, and not in the table's order.

Genes (9): NCAM1, CD68, CD4, CD163, CD14, PECAM1, CD274, MMP9, MRC1
Column: crc-24-0263.nxml-Table_2-Biological_marker

Paper: PMC11525956
